Paper: PMC6499833 (part 3 of 5)
Source: Rummagene, which extracts columns of genes from supplementary tables. Genes are given as human symbols even where the study used another organism, and not in the table's order.

Column: 42003_2019_391_MOESM15_ESM.xlsx-comparison_of_siRNA_expts-Unnamed_3
Caption: our dataset and where available, global RNA-seq from EIF4A3 knockdown previously published (Supplementary Data **12**)  Supplementary Data 12
Genes (172): ACAA1, ACTL6A, ADAM15, AKAP17A, AKIP1, ANAPC11, ANTXR1, ANXA7, AP2M1, APH1A, ARHGEF39, ATP6V0A1, ATRX, BFAR, BOC, CARS1, CASP9, CCT8, CEP152, CFDP1, CHD9, CHMP7, CNOT2, COASY, COL9A3, CPSF4, CRIM1, CRTC1, CYFIP1, DDB2, DDIAS, DDX27, DGCR2, DGCR6L, DIMT1, DIS3, DKC1, DMKN, DNAJC11, DNAJC5, DNAJC8, DNM2, DOT1L, DXO, EIF3F, EIPR1, EML2, EML3, EXOC7, EZH2, FAM193B, FASTKD1, FBXO7, FKBP7, FLAD1, FOS, FUS, GLIS3, GLYCTK, GORASP2, GTPBP8, HES4, HMGN3, HNRNPDL, HPRT1, HRAS, HSPBP1, IMMP1L, INF2, ITPR3, JADE1, JADE2, KIAA0586, KIAA1217, KIF20A, KPNA1, LPCAT1, LRRC37A2, LRRC42, LSM14A, MAN2C1, MCTS1, MDM2, MFSD12, MIER1, MITD1, MRPL1, MRPS34, MUC1, NAA25, NAGPA, NAP1L4, NASP, NDUFAF4, NDUFAF5, NGRN, NOP58, NSD1, NSD2, OCRL, PABPC1L, PAFAH1B3, PAM, PARPBP, PCED1A, PCGF6, PIGO, PKP4, PLEKHJ1, PMPCB, POMGNT1, PPM1A, PRMT5, PTBP2, PTRH2, RABEP1, RAP1A, RASIP1, RBM27, RBM3, RHOA, RIPK2, RNF44, RPL10A, RPS2, RPS6KB2, RTL8C, RWDD1, SAP30L, SCHIP1, SDF2, SEC16A, SEC31A, SETD5, SHMT1, SLC38A2, SLC41A3, SLC7A6, SLCO3A1, SMC1A, SMYD3, SPAG5, SPEN, SPINDOC, SRSF5, STARD3, STAU2, STK26, SUV39H2, TBC1D31, TCEAL9, TGFBI, TMUB2, TNPO2, TPRA1, TRA2A, TSC22D3, TYW3, UBAP2L, UBE2D3, UBE2J2, UBE2T, UQCC1, USO1, VCPKMT, VTI1B, WDR77, XPA, XPNPEP1, ZMYND11, ZNF195, ZNF552

Column: 42003_2019_391_MOESM15_ESM.xlsx-comparison_of_siRNA_expts-Unnamed_4
Caption: our dataset and where available, global RNA-seq from EIF4A3 knockdown previously published (Supplementary Data **12**)  Supplementary Data 12
Genes (73): ABLIM1, ADAR, AOPEP, APTX, ARGLU1, ARMC6, ATP13A1, BRWD1, C1orf52, C5orf22, CCNT2, CDC16, CENPU, CHD2, CIAO1, CLK1, CLK2, CNOT4, DDX17, DDX18, DONSON, EFCAB14, EIF4A2, EMG1, EPS15L1, FASTKD4, FXR2, GFM2, GOLGA3, HAGH, HDAC10, IPO9, KLF6, MAGOHB, MAPKAPK2, METTL6, MFF, MPV17, MRPL30, MSL3, NARS1, NBAS, NSMCE4A, NT5DC2, NUP205, OASL, PARD3, PAXX, PMM2, POGZ, PSPH, RAB11FIP1, RPP14, SDHAF2, SMC4, SMIM7, SRD5A1, TCF3, TEAD1, TIMM8B, TJAP1, TJP1, TMEM161B, TOMM34, TOR1A, TRIM33, TTC1, UBN2, USF2, WSB1, ZNF317, ZNF76, ZXDC

Column: 42003_2019_391_MOESM15_ESM.xlsx-comparison_of_siRNA_expts-Unnamed_5
Caption: our dataset and where available, global RNA-seq from EIF4A3 knockdown previously published (Supplementary Data **12**)  Supplementary Data 12
Genes (69): AAAS, ABI2, ALKBH3, ANGEL2, ARAP1, ARHGEF10, ATP13A3, AURKAIP1, BCAR1, BTBD7, CBR4, CDV3, CLINT1, CPNE7, DBF4B, DENND3, DGUOK, DHRS4L2, DNAJB12, ENOSF1, EPB41L2, EWSR1, EXO1, FARSB, FHIP2B, GABARAPL1, GABRE, GGA1, GMPR2, GPS2, GRSF1, ING3, LETMD1, LTBP4, MFN2, MIS12, NBEAL1, NCAPG2, NR2C1, NUMB, NUP85, OPA1, PAN2, PHF20L1, PPP2R5C, PRXL2C, RAB18, RAB27A, RBM26, RBM5, REEP4, RHBDD2, RNF123, SDHA, SEC22C, SNRNP70, STYXL1, SUPT20H, TAF1C, TFCP2, TMEM18, TRIM41, TRMT2B, TRPT1, UBAC2, UBE2K, UHRF2, USP21, YDJC

Column: 42003_2019_391_MOESM8_ESM.xlsx-overlap-sirna-T-202_High
Caption: events (7.4% of all retained intron events, where the ratio ranges between 1.4 and **5**)  Supplementary Data 5
Genes (317): AAMP, ABCA3, ABCB6, ABCC5, ACAD9, ACOX1, ADGRL2, AGBL5, AKAP11, AKAP17A, AKT2, ALAS1, AMBRA1, ANKRD10, ANXA8L1, AP2A1, ARAF, ARHGAP12, ARHGAP29, ARHGEF11, ARHGEF28, ARHGEF39, ARL13B, ASB6, ATF1, ATP11B, ATP13A2, ATP9B, ATPSCKMT, ATXN2, AURKB, B4GALT3, BCAP29, BCAR1, BCL2, BIVM, BOC, BSCL2, C11orf24, C2CD2, CAPN10, CARS2, CCDC14, CD164, CDADC1, CDIPT, CDKAL1, CEP350, CFL2, CHM, CHSY1, CHTOP, CKAP2, CLSTN3, COG2, COPS5, CRTC1, CSNK1E, CSNK2B, CUX1, CXXC1, DAG1, DCTN1, DDX17, DDX39A, DDX39B, DERL2, DGUOK, DLG1, DNAJB6, DNAJC6, DNHD1, DPYSL3, DROSHA, E2F7, EEF1A1, EEF1D, EFTUD2, EIF3M, EIF4E2, EIF4G2, EML3, ENTPD4, ERCC4, EXOC3, EXTL2, FAM120C, FBXL3, FBXO21, FBXO9, FGFBP3, FIP1L1, FNBP4, FNTA, FUBP3, FYRD1, GABARAPL1, GADD45A, GANC, GEMIN2, GLA, GNAS, GON4L, GORAB, GPATCH2L, GPNMB, GRHPR, GTF2H2C, GTF2IRD2, GTPBP8, HARS2, HDAC7, HDGF, HERC4, HM13, HNRNPAB, HNRNPDL, HORMAD1, HP1BP3, IARS1, IFI44, IMPA2, INTS4, IP6K1, IPO4, ITPR2, KANSL1L, KCTD9, KIAA0753, KIF20B, KIF23, KLF6, KLHL42, KMT2E, KRIT1, LACTB, LARS1, LMO7, LRIF1, LTAP1, LTBP3, LZTR1, MAGI3, MAPK12, MATCAP2, MBIP, MCRS1, ME1, MED14, MEIS2, METTL4, MIMS1, MIS18BP1, MLLT6, MON1A, MON2, MRPS22, MTA1, MTFP1, MUS81, NAA25, NAAA, NADSYN1, NAGPA, NBPF11, NCK2, NETO2, NISCH, NIT1, NKTR, NME4, NOP16, NPDC1, NR1H3, NR2C2AP, NSUN2, NUBP1, NUP37, OGA, ORC5, OXA1L, PABPC4, PAIP1, PATZ1, PAXX, PBRM1, PCGF5, PDE1A, PDS5A, PEDS1, PGS1, PIF1, PIH1D1, PLPP1, PMEPA1, PODXL, POLL, POLR1H, POM121, POMGNT1, PPP2R5C, PPP6R3, PRICKLE3, PRPF40A, PSMG2, PTK7, PTPDC1, PUS1, QKI, RABEPK, RABL6, RAD54B, RBM15B, RBM34, RBPMS, RCN1, RELA, RELT, REX1BD, RFT1, RHOF, RMP64, RNF121, RNF31, RPL22L1, RPS27A, RPS6KB1, RRP8, RTKN2, RTRAF, SAXO6, SCO2, SDHAF2, SEC13, SEC22C, SF3B4, SGSM3, SHROOM3, SKA2, SKP2, SLC22A23, SLC25A37, SLC25A51, SLC2A13, SLC43A3, SLTM, SLX4, SMARCC2, SNAP47, SNUPN, SNX7, SPRYD4, SRA1, SRCAP, SRSF6, SSU72, ST6GALNAC4, STEAP3, STK25, STOML2, SUPT20H, SUPT6H, SYNC, TAF9, TCERG1, TECPR2, THEM4, TIA1, TM2D2, TMEM11, TMEM176A, TMPO, TMTC4, TOE1, TRAPPC12, TREX1, TRIM41, TRIM65, TSC1, TSC22D3, TSPAN9, TTF2, TUBG2, TUSC3, TYMP, UBC, UBE2D3, UBE2K, UBE3C, UPF1, UQCRH, USP37, USP48, USPL1, VPS54, WDR59, WDR76, WDR90, WHRN, WWP2, XBP1, XYLB, YLPM1, ZBTB38, ZC3H12A, ZDHHC17, ZDHHC9, ZFP64, ZMYM3, ZNF207, ZNF283, ZNF507, ZNF550, ZNF692, ZNF92, ZXDC, ZZEF1

Column: 42003_2019_391_MOESM8_ESM.xlsx-overlap-sirna-Unnamed_1
Caption: events (7.4% of all retained intron events, where the ratio ranges between 1.4 and **5**)  Supplementary Data 5
Genes (318): ABCB8, ABHD14B, ABL2, ACADVL, ACIN1, ACSL4, AKAP6, ALDH3A1, ALDH6A1, ANKHD1, ANKRD11, ANKRD36B, AOPEP, AP4B1, APC, ARFGAP1, ARHGEF40, ARL16, ARMC10, ASNS, ASPH, ATF2, ATP13A1, ATP13A3, ATP5MK, AUP1, B3GNT2, BAIAP2, BBLN, BCLAF1, BFAR, BICD2, BRCA2, BRWD1, BTBD1, BTBD7, C22orf39, C5orf22, CARD8, CASP8, CCN1, CDC42BPA, CDKN2A, CDKN2B, CELF1, CEP162, CEP68, CFLAR, CHTF8, CIAO1, CIAO3, CLTA, CMPK1, CNOT1, CNOT11, COPRS, COPS7B, CREBZF, CSE1L, CTDSPL, DBF4B, DCAF13, DCTN4, DDHD1, DDX46, DDX5, DEF8, DHX32, DICER1, DNAAF10, DNAJB12, DNAJC8, DNM2, DOCK10, DTD1, DUS2, ECE1, EHMT1, EIF2B3, EIF3B, EIF4G1, ELP1, EPB41L1, EPS15L1, ERBIN, ESPL1, EXOSC2, FAM177A1, FAM193B, FAM219B, FAM32A, FASTKD4, FBXL4, FBXO22, FHL1, FIRRM, FKBP10, FNDC3A, FOXJ2, FUCA2, GART, GCAT, GFER, GLIS3, GLYCTK, GNL3, GORASP1, GPAT4, GPR137B, GPS2, GSDME, GSS, GTF2H2C_2, HAUS6, HDAC8, HDLBP, HEATR3, HEXB, HMGN1, HNRNPC, HNRNPD, HSD3B7, HTRA3, IGHMBP2, IL1RAP, IP6K2, IRF2BP2, ITGAE, JMJD1C, KANSL2, KDM6B, KIF22, KIFC2, KRI1, LAMP1, LAMTOR2, LARP6, LBR, LETMD1, LRBA, LRP8, LRRC37A, LUC7L, MAEA, MAP7D1, MAPKAPK2, MBNL3, MCM3AP, MCUR1, MDM2, MED15, MED24, MELK, METTL9, MIB2, MICALL2, MKRN1, MMGT1, MMS22L, MOSPD1, MPZL1, MRPL30, MRPS7, MTHFS, MYL6, NAB1, NADK, NBAS, NBEAL1, NBR1, NEFH, NFX1, NLE1, NME6, NPEPPS, NR2C1, NR4A1, NSD1, NSUN4, NUBP2, NXN, OXR1, PAK1, PALLD, PARD3, PATJ, PAXIP1, PCNP, PCNX2, PFN2, PHB1, PHKG2, PIKFYVE, PITPNM1, PMS1, POFUT2, POFUT3, POLR1D, PPARD, PPIA, PPIL4, PQBP1, PRC1, PRKAR2B, PRR14L, PSRC1, PTGES2, PTPN2, PTTG1IP, PWWP2A, QSOX1, R3HDM4, RAD17, RALGAPB, RBM23, RBM33, RC3H2, RECK, RETREG1, REV1, RGPD5, RHBDD1, RHBDD2, RHOA, RLIG1, RNF115, RNF32, ROR2, RPS6KB2, RWDD3, SACS, SCOC, SEC11A, SEC24C, SELENOS, SENP6, SGK1, SH3BP5, SINHCAF, SLAIN2, SLC25A19, SLC25A3, SLC25A40, SLC29A1, SLC2A6, SLC39A3, SLC48A1, SMAD4, SMARCE1, SNCA, SNX21, SOD2, SPEG, SPTBN1, SREK1, SSR2, ST6GALNAC6, STEAP4, STUB1, STX18, STXBP4, SVEP1, SYNRG, TANC2, TASOR, TDP1, TEX10, TGFBI, THTPA, TIMM8B, TM9SF1, TMEM132A, TMEM18, TMEM250, TMEM41B, TNC, TNIP2, TOX4, TRIB1, TRIM16, TRIM9, TRMT2B, TSPYL1, TTC14, TUBB6, TUBGCP4, TXNL1, TXNL4A, UBE2O, UBE2Q1, UBE4B, UBN2, UBQLN1, USP42, VAV3, VDAC2, VIM, VRK3, WDR18, WDR77, WNK1, XIAP, XYLT2, YIF1B, YWHAB, ZBTB21, ZBTB40, ZC3H18, ZFYVE16, ZFYVE19, ZNF107, ZNF205, ZNF239, ZNF548, ZNF655, ZNF799, ZNG1A, ZSCAN22

Column: 42003_2019_391_MOESM8_ESM.xlsx-overlap-sirna-Unnamed_2
Caption: events (7.4% of all retained intron events, where the ratio ranges between 1.4 and **5**)  Supplementary Data 5
Genes (317): ABHD11, ACOT8, ACSF3, ADARB1, AHCYL1, AKAP9, ALG11, ALG2, ALS2, ANKHD1-EIF4EBP3, ANKZF1, ANTXR1, APEH, ARFGEF1, ARHGAP17, ARID1A, ARMC6, ATAD3B, ATF3, ATF7, ATP2A2, BCAS4, BDP1, BLTP1, BPTF, BRD4, BRD8, BUB3, C1orf159, C2orf42, CAD, CBLL1, CBR4, CCNL1, CD151, CD46, CDC7, CDK10, CENPO, CEP164, CEP63, CEP95, CFAP20, CHD1, CKB, CLK2, CMTM3, CNOT8, COA1, CPSF7, CROT, CSTF3, CTNND1, CUTA, DCAF1, DCAF16, DCN, DDHD2, DDX47, DDX55, DENND10, DENND3, DGAT1, DHX15, DIAPH1, DIP2C, DMAC2, DNAAF5, DNAJC16, DNAJC18, DONSON, DOT1L, DTWD1, DXO, DYNC1H1, ECHDC1, EIF4A1, ELAC2, ELP5, EMB, EPAS1, EPB41L5, ERRFI1, EVA1C, FADS3, FAM13A, FAM156A, FANCM, FBXO3, FBXW5, FKRP, FOXK2, FOXM1, FYCO1, FZD6, GBA2, GCLC, GGA1, GIGYF2, GMEB1, GNAO1, GOLGB1, GORASP2, GPSM2, GTF2H2, GTF2I, GTSE1, HDAC1, HECTD3, HINT1, HIPK3, HMOX2, HNRNPA1, HNRNPK, HNRNPL, HTT, IGFLR1, IGSF3, IL6ST, INO80E, INTS10, ISCU, IST1, ITPR3, JADE1, JPH2, KAZN, KHDRBS1, KIFC3, KLHL21, KTN1, LARP1, LIMK2, LONP1, LRRC37A2, LSM14A, LUC7L3, LYPLA2, MACF1, MAMDC2, MAPDA, MARK2, MBOAT7, MCAT, MDN1, MEF2A, METTL17, METTL6, MFF, MFN1, MICOS10, MINDY1, MKI67, MKRN2, MOB3B, MRC2, MSL1, MTHFD2L, MTMR12, MTRF1, MYO1B, NAMPT, NASP, NAV1, NCOA5, NCOR1, NELFCD, NF1, NHLRC3, NLN, NOL11, NPHP3, NRBP2, NRP2, NSUN5, NUMA1, NUP98, OGG1, OSBP2, OSBPL10, P3H3, P4HB, PALM2AKAP2, PAM, PCBP4, PCED1A, PDE10A, PDE4D, PDIA4, PDPK1, PHF6, PHTF2, PIGT, PLAGL1, PLOD2, PMS2, POLD1, POLR2J3, PPM1B, PPP1CC, PPP3CB, PPP4R3A, PRDM2, PRKD2, PRR3, PRRC2B, PSME3IP1, PTGES3, PTPRF, PTRH2, QTRT2, RAB11FIP1, RAB11FIP5, RAB21, RACK1, RAD23A, RANGAP1, RBM25, RCC1, REPIN1, REXO2, RGPD6, RNF146, RNF213, RNF44, RPL13, RPRD2, RPS2, RREB1, SAAL1, SCMH1, SCRN1, SEMA4B, SEPTIN10, SEPTIN9, SETD5, SGMS1, SHARPIN, SLC15A4, SLC25A39, SLC2A4RG, SLC38A7, SLC6A15, SLC6A8, SLCO3A1, SMAD5, SMARCA2, SMC4, SPATA20, SPHK1, SREBF1, SRSF11, SSRP1, STARD7, STK16, STRN3, SUN1, SUPT7L, SWAP70, TADA3, TAF1D, TAP1, TCAIM, TCIRG1, TEAD1, TGOLN2, TJAP1, TMED5, TMEM183A, TMEM43, TMEM68, TMUB2, TNFRSF19, TNK2, TPR, TRAPPC14, TRIM7, TRIP6, TRMU, TTC23, TTC3, TUFM, TXNRD2, TYW3, UBE2R2, UCHL5, UCKL1, UHRF2, UQCC2, USP22, USP35, USP47, VEZF1, VIT, VTI1B, WDR20, WHAMM, WIPI2, XPA, YDJC, YIPF3, YIPF5, YY1AP1, ZBTB7B, ZC3H4, ZGPAT, ZMIZ2, ZNF142, ZNF197, ZNF211, ZNF263, ZNF317, ZNF618, ZNF740, ZNF839, ZNG1B, ZZZ3

Column: 42003_2019_391_MOESM8_ESM.xlsx-overlap-sirna-Unnamed_3
Caption: events (7.4% of all retained intron events, where the ratio ranges between 1.4 and **5**)  Supplementary Data 5
Genes (308): ABI2, ACYP1, ADRM1, AJUBA, AKR1A1, ALKBH6, ANKIB1, ANKLE2, ANXA7, ANXA8, AP1G2, APH1A, AQR, ARGLU1, ARHGAP21, ARHGEF1, ARID2, ASF1B, ATG16L2, ATG4D, ATL2, ATP2C1, B3GALT6, BAG1, BCCIP, BECN1, BIRC5, BRF1, BRMS1L, BTG3, C1orf52, C5orf24, CALD1, CALU, CBS, CC2D1A, CC2D1B, CCDC186, CCN2, CD55, CDCA3, CDK11A, CEP192, CEP83, CERS5, CFDP1, CHD3, CHMP7, CLCC1, CLK1, CLK4, CNOT4, COL8A1, CSNK2A1, CUL5, CYFIP1, DCTD, DDB2, DDR1, DDX27, DDX50, DENND5B, DENND6A, DGCR2, DGCR8, DGLUCY, DIDO1, DIP2A, DNAAF2, DNAJC25, DPH2, DPYD, DST, DUSP12, EDC4, EFCAB7, EIF2S3, EIF4B, ELMOD3, EPHB4, EPN2, ERCC6L2, EWSR1, FAM171A1, FAM174C, FBXL18, FBXO11, FBXO42, FDFT1, FEM1B, FHIP2B, FLAD1, FOXO3, FXR2, GABRE, GDAP2, GGCX, GLS, GMPR2, GOLGA3, GOLT1B, GOSR2, GPATCH2, GPR157, GREM2, GTF3C2, GUK1, HDAC10, HECTD2, HEG1, HMGN3, HNRNPLL, HNRNPUL1, HSPBAP1, IDH3B, ILF3, ING3, INTS3, INTS6, IREB2, IRF3, ITGA6, IVNS1ABP, JRK, KCNG1, KHDC4, KIF1B, KLC4, KLHL8, L2HGDH, LARP4, LDAH, LRPPRC, LYSMD4, MAGI1, MAGOHB, MAP1B, MAP2K4, MAST2, MAZ, MBP, MCOLN3, MCRIP2, MECOM, MEF2C, METTL22, MFSD12, MGA, MLH1, MOGS, MON1B, MRPL19, MRPS34, MSTO1, MTA2, MYBBP1A, MYBL1, MYO9B, NAP1L4, NAV2, NDC1, NEDD1, NFAT5, NFIC, NFYB, NIPA2, NLRP1, NOM1, NSMCE4A, NTN4, NUDT22, NUMB, ORAI2, OSMR, P4HTM, PARP2, PARPBP, PAXBP1, PCDH7, PCF11, PDLIM7, PFKP, PHF20L1, PHGDH, PHTF1, PI4KB, PIGQ, PLCB1, PLEC, PLXND1, PNPLA8, POLDIP3, POLR3E, PPP2CB, PPP2R2B, PRDM6, PREB, PRPF38B, PRR5L, PRRC2C, PTGR1, PUM1, RAB5A, RABEP2, RAD51B, RALGDS, RASAL2, RBM26, RBM3, RBM4B, RDX, REXO4, RGS12, RIC8A, RNF212, RNF216, RPAP1, RPL4, RPL7L1, RPS15A, RPS25, RRP1B, SCML1, SENP3, SET, SETD9, SGSM2, SIPA1L1, SIRT7, SLC20A1, SLC25A4, SLC39A9, SLC3A2, SLC7A6, SLFN12, SMAP1, SMNDC1, SMPD4, SNRNP70, SP100, SPIDR, SPOCD1, SPTLC3, SRSF2, SRSF3, SRSF5, ST20-MTHFS, STAT5B, STK38L, SUN2, SYBU, TAF5L, TASOR2, TBC1D25, TBC1D4, TBL2, TCEAL9, TEAD4, TFPI, TGIF1, THRA, TIMP1, TJP2, TMEM126B, TMEM259, TNPO3, TPCN1, TPM4, TRA2B, TRERF1, TRIM4, TROAP, TRPC4AP, TSTD1, TTC5, TUBA1A, TUFT1, UBAP2L, UBE2B, UBE2V2, UFD1, UMPS, USP36, USP53, VAC14, VGLL4, WAC, WDR35, WDR6, WDR73, WNT5A, WWOX, XRN1, ZBTB25, ZC3H11A, ZCCHC10, ZDHHC7, ZMYM1, ZMYM2, ZNF2, ZNF200, ZNF280D, ZNF333, ZNF398, ZNF552, ZNF691, ZNF84, ZNHIT1

Column: 42003_2019_391_MOESM8_ESM.xlsx-overlap-sirna-Unnamed_4
Caption: events (7.4% of all retained intron events, where the ratio ranges between 1.4 and **5**)  Supplementary Data 5
Genes (45): ADGRG1, ARAP1, ARHGEF10, ASCC3, ATR, BLOC1S6, CCT2, CHD2, CLINT1, CREBBP, DHX33, DKK3, EDNRA, ERBB2, FBXO7, FHL3, GRSF1, H2AZ2, HYAL2, JADE1, KIAA1217, KLC1, MAP4, MARCHF8, MYO1E, NAIF1, NSD2, PDCD2, PPCS, PPM1A, RCOR3, RNH1, RPL10A, RPS9, SH3BP4, SMPDL3A, SRSF7, TCF3, TOR1A, TRABD2A, TYSND1, URI1, WDTC1, ZNF195, ZNF614

Column: 42003_2019_391_MOESM8_ESM.xlsx-overlap-sirna-Unnamed_5
Caption: events (7.4% of all retained intron events, where the ratio ranges between 1.4 and **5**)  Supplementary Data 5
Genes (21): ATXN2L, AURKAIP1, CHD9, CPNE1, DUT, EIF4A2, FUS, HAGHL, HNRNPH1, KLC2, MCMBP, MIS12, NEURL4, RAD1, RPUSD1, SDF2, STAU2, TRA2A, TRIM33, WSB1, ZNF33A

Column: 42003_2019_391_MOESM12_ESM.xlsx-MISO_high_dose_pathways-gene_name
Caption: the BP significantly affected in high concentrations of drugs (Supplementary Fig. 10, Supplementary Data **9**)  Supplementary Data 9
Genes (1501): AAR2, AASDHPPT, ABCB6, ABCB7, ABCC5, ABHD3, ABI2, ABL2, ACAA1, ACADSB, ACADVL, ACIN1, ACOX1, ACSL4, ACTR3, ADAM10, ADARB1, ADD1, ADM, ADNP, ADPGK, ADRM1, AEBP2, AFF4, AFTPH, AGBL5, AGFG1, AHCYL1, AHRR, AIMP1, AIMP2, AKAP17A, AKAP6, AKAP8L, AKAP9, AKR1A1, AKT1, AKT2, ALPK1, ALS2, AMBRA1, AMD1, AMDHD2, ANKIB1, ANKLE2, ANKRD11, ANKZF1, ANTXR1, ANXA11, ANXA7, ANXA8, AOPEP, AP1S3, AP2A1, AP3D1, AP4B1, APC, APEH, APEX1, APOBEC3C, APP, AQR, ARAF, ARF4, ARFGAP1, ARFGAP2, ARFGEF1, ARFIP2, ARHGAP10, ARHGAP21, ARHGDIA, ARHGEF1, ARHGEF10, ARHGEF11, ARHGEF18, ARHGEF19, ARID1A, ARID2, ARL2, ARPC4, ARSA, ARV1, ASB3, ASB6, ASCC3, ASF1B, ASNS, ATAD2B, ATF1, ATF2, ATF3, ATF7, ATG3, ATG4D, ATG5, ATL2, ATP13A2, ATP2A2, ATP2C1, ATP5F1B, ATP5F1D, ATP9B, ATXN2, ATXN2L, AUP1, AURKAIP1, AURKB, AZIN1, B3GALT6, B4GALNT1, B4GALT3, BABAM2, BAG1, BAIAP2, BCAP29, BCAR1, BCAS4, BCCIP, BCL2, BCLAF1, BCOR, BCR, BECN1, BFAR, BICD2, BLOC1S2, BLTP1, BOK, BPTF, BRAT1, BRCA2, BRD4, BRD8, BRF1, BRMS1L, BRSK2, BRWD1, BSCL2, BTBD1, BUB3, BUD31, C1D, CAD, CALCOCO1, CALM3, CALU, CAMK2G, CANX, CAPN10, CAPRIN2, CARD8, CARS2, CASP2, CASP8, CBLL1, CBS, CC2D1B, CCDC14, CCDC88A, CCN1, CCN2, CCNB2, CCND3, CCNI, CCNL1, CCNL2, CCNQ, CCP110, CD151, CD320, CD44, CD46, CD55, CDC16, CDC25B, CDC37, CDC42BPA, CDC42EP2, CDC7, CDCA2, CDCA3, CDK10, CDK11A, CDK18, CDKAL1, CDKN2A, CDKN2AIP, CDKN2B, CDON, CELF1, CENPA, CENPO, CEP120, CEP164, CEP192, CEP350, CEP43, CEP55, CEP57, CEP63, CEP68, CEP83, CERS5, CFAP20, CFDP1, CFL2, CFLAR, CGREF1, CGRRF1, CHAF1A, CHCHD4, CHD1, CHD2, CHD3, CHD9, CHERP, CHM, CHMP4A, CHMP7, CHSY1, CHTF8, CHTOP, CHUK, CIAO1, CIAO3, CIAPIN1, CIRBP, CKAP2, CKAP5, CKB, CLIP1, CLK1, CLK2, CLNS1A, CLPTM1L, CLSPN, CLSTN3, CLTA, CMPK1, CNDP2, CNOT1, CNOT10, CNOT11, CNOT3, CNOT4, CNOT8, CNTLN, CNTRL, COA1, COBL, COG2, COG7, COL6A2, COL8A1, COPB2, COPRS, COPS5, COPS7B, COQ4, CORIN, COX4I1, CPNE1, CPSF6, CPSF7, CR2, CRACR2B, CREBZF, CRELD1, CREM, CRKL, CROT, CSNK1D, CSNK1E, CSNK2A1, CSNK2B, CSPG4, CSTF3, CTDSPL, CTIF, CTSB, CTSV, CUL5, CUL7, CUL9, CUX1, CWC27, CXCL16, CYBA, CYP4F11, DAG1, DAGLB, DBF4B, DCAF13, DCAF16, DCN, DCTD, DCTN1, DCXR, DDB2, DDHD1, DDHD2, DDIT4, DDR1, DDX11, DDX17, DDX23, DDX27, DDX39A, DDX39B, DDX41, DDX42, DDX46, DDX47, DDX5, DDX50, DDX55, DERL2, DGAT1, DGCR8, DGUOK, DHX15, DHX32, DHX33, DHX37, DIAPH1, DIAPH3, DICER1, DIDO1, DIP2A, DKK3, DLG1, DNAAF10, DNAAF2, DNAAF5, DNAJB6, DNAJC10, DNAJC6, DNAJC7, DNHD1, DNM2, DNPEP, DOT1L, DPAGT1, DPCD, DPH2, DPYD, DPYSL3, DRC4, DROSHA, DST, DTD1, DUS2, DUS4L, DUT, DXO, DYNC1H1, DYNC1I2, E2F7, ECD, ECE1, ECI2, ECSIT, EDC4, EEF1AKMT1, EEF1AKMT2, EEF1D, EFR3A, EFTUD2, EGLN1, EGLN3, EHMT2, EIF1, EIF2B3, EIF2B5, EIF2S1, EIF3B, EIF4A1, EIF4A2, EIF4B, EIF4E2, EIF4G1, EIF4G2, ELAC2, ELF3, ELF4, ELK1, ELOVL5, ELP1, ENTPD4, ENTPD5, EPAS1, EPB41L1, EPB41L5, EPHA2, EPHB4, EPN1, EPS15L1, EPS8L2, ERBB3, ERBIN, ERCC4, ERCC6L2, ERRFI1, ESPL1, ESRP1, ETF1, ETNK2, ETV1, EXD2, EXO1, EXOC3, EXOSC2, EZH1, F3, FAM32A, FAM86B1, FAN1, FASTK, FASTKD4, FBXL15, FBXL19, FBXL3, FBXL4, FBXL5, FBXO11, FBXO21, FBXO22, FBXO3, FBXO5, FBXO7, FBXO9, FBXW5, FBXW7, FEM1B, FEM1C, FERMT2, FGFR2, FHL1, FIP1L1, FKBP1A, FKBP8, FLAD1, FLNA, FLVCR1, FN3K, FNTA, FOSL1, FOXJ2, FOXK2, FOXO3, FOXRED2, FRG1, FRMD6, FRYL, FUBP3, FUCA2, FUS, FYCO1, FYN, FYRD1, FYTTD1, FZD3, FZD6, G6PC3, GABARAPL1, GADD45A, GAK, GALK2, GALNT11, GART, GBA2, GCLC, GCSH, GDAP1, GEMIN2, GEMIN4, GFM2, GGA3, GIGYF2, GINS1, GINS3, GIT1, GLA, GLIS3, GLMP, GLS, GLYCTK, GMPR2, GNAS, GNL3, GOLGA3, GOLGB1, GORASP1, GPAA1, GPAT4, GPS2, GPSM2, GREM2, GRHPR, GRINA, GRSF1, GSDMD, GSDME, GSS, GSTK1, GTF2A2, GTF2H2, GTF2H2C, GTF2H2C_2, GTF2I, GTF3C2, GTPBP1, GTPBP3, GTSE1, GUF1, GUK1, GYG1, GZF1, H2AZ2, HACD3, HACE1, HARS2, HAUS3, HAUS6, HAX1, HBS1L, HDAC1, HDAC10, HDAC5, HDAC7, HDAC8, HDGF, HEATR1, HECTD1, HECTD2, HECTD3, HECTD4, HEG1, HERC4, HES6, HEXB, HEXIM1, HINT1, HM13, HMG20B, HMGA2, HMGN1, HMOX2, HNRNPA1, HNRNPAB, HNRNPC, HNRNPD, HNRNPDL, HNRNPH1, HNRNPH3, HNRNPK, HNRNPL, HNRNPLL, HNRNPU, HNRNPUL1, HOOK2, HORMAD1, HOXA10, HP1BP3, HR, HRAS, HSF1, HSPA9, HSPBP1, HTRA3, HTT, HYAL2, IBA57, IBTK, ICE2, IDH3B, IFNAR2, IFT88, IGHMBP2, IL1RAP, IL6ST, ILF3, IMMP1L, IMPA2, ING3, INO80E, INTS10, INTS11, INTS3, INTS4, INTS6, INTS8, IP6K2, IPO8, IREB2, IRF3, ISCU, IST1, ITGA6, ITGB3BP, ITM2C, ITPR2, ITPR3, IVNS1ABP, JADE1, JKAMP, JMJD1C, JPH2, KARS1, KAT6A, KBTBD2, KCNG1, KCTD10, KCTD9, KDM3B, KDM5A, KDM6A, KDM6B, KEAP1, KHDRBS1, KIAA0753, KIF1B, KIF20B, KIF22, KIF23, KIF9, KIFC2, KIFC3, KLC1, KLC2, KLF5, KLF6, KLF7, KLHDC3, KLHL21, KLHL28, KLHL42, KLHL5, KLHL8, KMT2A, KMT2E, KMT5B, KRIT1, KTN1, KYAT1, LAMP1, LAMP2, LAMTOR2, LARP1, LARP1B, LARP4, LARS1, LCAT, LDAH, LDB1, LIMS1, LIN9, LMCD1, LMO7, LONP1, LPCAT4, LRP8, LRPPRC, LSM14A, LUC7L, LUC7L3, LYPLA2, LYST, M1AP, MACF1, MACROH2A1, MAEA, MAGEA2, MAGI1, MAGI3, MAGOHB, MAP2K4, MAP3K10, MAP4, MAP7D1, MAPDA, MAPK12, MAPKAPK2, MARCHF2, MARCHF9, MARK1, MARK2, MARVELD3, MAST2, MAT2B, MATR3, MBD1, MBIP, MBNL3, MBP, MCM2, MCM3AP, MCM8, MCMBP, MCUR1, MDN1, ME1, MECOM, MED14, MED15, MED16, MED24, MEF2A, MEF2C, MEIS2, MELK, METAP1, METTL17, METTL22, METTL23, METTL4, METTL6, MFAP4, MFGE8, MFN1, MIB2, MICALL2, MIGA2, MINDY3, MIS12, MIS18BP1, MKI67, MKRN1, MKRN2, MLH1, MLLT10, MLXIPL, MMS22L, MOCS2, MOK, MON2, MORF4L1, MORF4L2, MOSPD1, MOV10, MPST, MPV17, MRC2, MRGBP, MRI1, MRPL1, MRPL19, MRPL28, MRPL38, MRPL53, MRPL9, MRPS18A, MRPS22, MRPS34, MRPS6, MRPS7, MRTFB, MSL1, MSTO1, MTA1, MTA2, MTFP1, MTHFS, MTO1, MTRF1, MTRR, MTX2, MUS81, MUTYH, MYBBP1A, MYD88, MYH14, MYLIP, MYO1B, N4BP1, N4BP2, NAA25, NAAA, NAB1, NADK, NADSYN1, NAGPA, NAGS, NAIF1, NAMPT, NAP1L4, NASP, NAT9, NAV1, NBR1, NCK2, NCOA3, NCOR1, NDC1, NDE1, NDUFA3, NDUFA8, NDUFAF4, NDUFV3, NEDD1, NEFH, NEIL2, NEK2, NELFA, NELFCD, NEMF, NF1, NF2, NFATC4, NFE2L1, NFIB, NFIC, NFX1, NIF3L1, NISCH, NKTR, NLE1, NLGN2, NLN, NLRP1, NME4, NME6, NMT1, NOL11, NOM1, NOP14, NOP16, NOP56, NPEPPS, NPHP3, NPRL3, NR1H3, NR2C1, NR2C2AP, NR4A1, NRBP2, NSD1, NSD2, NSD3, NSMCE4A, NSUN2, NSUN4, NSUN5, NT5C2, NT5C3B, NUBP1, NUBP2, NUDT1, NUMA1, NUMB, NUP37, NUP50, NUP54, NUP58, NUP98, NUS1, OAS3, OAT, OAZ1, OBSCN, OGA, OGG1, OLFM1, OPA3, ORC2, ORC5, OSBP, OSTC, OTUD4, OTUD5, OXA1L, OXR1, P3H1, P3H3, P4HB, PABPC1, PABPC4, PAICS, PAIP1, PAK1, PALLD, PAM, PAPOLA, PAPOLG, PAQR3, PARP2, PASK, PATZ1, PAXBP1, PAXIP1, PAXX, PBRM1, PBX2, PCBP4, PCGF5, PCID2, PCM1, PCNP, PCSK6, PDCD2, PDCD2L, PDCD6, PDE4A, PDE4D, PDE8A, PDLIM3, PDLIM7, PDPK1, PDS5A, PEDS1, PFKFB3, PFKL, PFKP, PFN2, PHB2, PHGDH, PHKG2, PHPT1, PIAS3, PIDD1, PIF1, PIGT, PIH1D1, PIKFYVE, PILRB, PIMREG, PKMYT1, PLA2G4A, PLAGL1, PLAUR, PLEC, PLOD2, PLPP1, PLSCR1, PLXND1, PMEPA1, PML, PMS1, PMS2, PNPLA8, PNPO, POFUT1, POFUT2, POFUT3, POLD1, POLDIP3, POLE, POLI, POLL, POLM, POLR1C, POLR1D, POLR2M, POM121C, POMT2, POP5, PPARD, PPCS, PPFIA1, PPIL3, PPIL4, PPM1A, PPM1B, PPP1CC, PPP2CB, PPP2R1B, PPP2R2B, PPP2R5C, PPP6R3, PQBP1, PRC1, PRDM2, PRDM6, PREB, PRIM1, PRKAG1, PRKAR2B, PRKCI, PRKD2, PRKDC, PRMT5, PRP4K, PRPF38B, PRPF40A, PRPF6, PRR5, PSMB10, PSMD8, PSMD9, PSME4, PSMG2, PSMG4, PSPH, PSRC1, PSTK, PTBP1, PTER, PTGES2, PTGES3, PTGR1, PTK2, PTK7, PTPN2, PTPRF, PTPRK, PTRH2, PTTG1IP, PUM1, PUS1, QDPR, QRICH1, QRSL1, QTRT2, RAB11FIP5, RAB21, RAB24, RAB5A, RACGAP1, RACK1, RAD1, RAD17, RAD23A, RAD51B, RAD51C, RAD52, RAD54B, RANGAP1, RAP1B, RARA, RARG, RASA1, RAVER2, RBBP5, RBL1, RBM14, RBM15, RBM15B, RBM17, RBM23, RBM25, RBM26, RBM3, RBM4B, RBPMS, RC3H2, RCC1, RDX, RECQL4, RELB, RELT, REPIN1, RETREG1, REV1, REV3L, REXO2, REXO4, RFWD3, RGPD5, RGPD6, RHBDD1, RHOBTB3, RHOF, RHOQ, RIC1, RINT1, RNASEL, RNF115, RNF121, RNF138, RNF146, RNF19A, RNF19B, RNF212, RNF213, RNF31, RNF8, RNH1, RNPS1, ROR2, RPAP1, RPL10A, RPL13, RPL22L1, RPL28, RPL3, RPL4, RPRD2, RPS12, RPS15A, RPS2, RPS25, RPS6KB1, RPS6KB2, RPS9, RPUSD1, RREB1, RRP1B, RRP8, RTEL1, RTKN, RTRAF, RUFY3, RUSC1, RWDD3, RYK, SACS, SAE1, SAXO6, SBNO2, SCD5, SCLY, SCMH1, SCO2, SDF2, SEC13, SEC22C, SEC23IP, SEC24B, SEC24C, SEC31A, SEH1L, SELENOS, SEMA3B, SEMA4B, SEMA4C, SENP3, SENP6, SEPTIN10, SEPTIN9, SERPINA1, SET, SETMAR, SF1, SF3B4, SFR1, SFSWAP, SGK1, SGPL1, SGSM3, SH3BP4, SH3BP5, SH3D19, SHARPIN, SHMT1, SHPRH, SIM2, SIPA1L1, SIRT1, SIRT7, SKA2, SKIC8, SLAIN2, SLC22A5, SLC25A11, SLC25A12, SLC25A17, SLC25A19, SLC25A3, SLC25A37, SLC25A39, SLC25A4, SLC25A40, SLC25A46, SLC25A51, SLC27A2, SLC27A4, SLC29A1, SLC29A2, SLC35B1, SLC37A4, SLC39A4, SLC48A1, SLC50A1, SLC6A8, SLC75A1, SLC8B1, SLTM, SLX1A, SLX1B, SLX4, SMAD4, SMAD5, SMAP1, SMARCA4, SMARCAD1, SMARCC2, SMARCE1, SMC4, SMDT1, SMNDC1, SMURF2, SMYD3, SNAP47, SNCA, SNF8, SNRNP48, SNRNP70, SNUPN, SNX15, SOCS4, SOD2, SP3, SPHK1, SPIDR, SPOPL, SPOUT1, SPR, SPSB3, SPTBN1, SPTLC3, SQSTM1, SRCAP, SREBF1, SREK1, SRSF11, SRSF2, SRSF3, SRSF5, SRSF6, SRSF7, SSR2, SSRP1, SSU72, SSX2IP, ST6GALNAC4, ST6GALNAC6, ST7L, STARD7, STAT5B, STEAP3, STIL, STK16, STK25, STK38L, STK40, STOML2, STUB1, STX18, STXBP4, SUFU, SUGP2, SULT1A3, SULT1A4, SUN1, SUN2, SUPT20H, SUPT6H, SUPT7L, SURF4, SWAP70, SYMPK, SYNE4, SYNRG, SYT1, TACC1, TADA3, TAF1B, TAF1C, TAF1D, TAF5L, TAF9, TAOK2, TAP1, TATDN1, TATDN2, TBC1D20, TBC1D4, TBC1D8B, TBL2, TBX3, TCERG1, TCF3, TCF7L2, TCFL5, TCIRG1, TDP1, TEAD1, TEAD4, TELO2, TEX10, TGFBR1, TGIF1, TGM2, TGOLN2, THAP5, THEM4, THRA, TIA1, TIMM23, TIMM8B, TIMM9, TIMP1, TJP2, TLE1, TMEM11, TMEM126B, TMEM147, TMEM165, TMEM219, TMEM250, TMEM259, TMLHE, TNC, TNFRSF12A, TNFRSF19, TNIP2, TNK1, TNK2, TNKS, TNPO3, TNRC18, TNRC6A, TNRC6B, TOE1, TONSL, TOR1A, TOR2A, TP53, TPCN1, TPM1, TPR, TRA2A, TRA2B, TREX1, TRIB1, TRIM11, TRIM16, TRIM33, TRIM4, TRIM41, TRIM9, TRIOBP, TRIP6, TRIT1, TRMT61B, TRMU, TRPC4AP, TRPT1, TRPV1, TSC1, TSC22D3, TSEN54, TSLIG1, TSPYL1, TTC19, TTC3, TTC5, TTC9C, TTF2, TUBA1A, TUBG2, TUBGCP3, TUBGCP4, TUFM, TUSC2, TUSC3, TUT4, TUT7, TXNDC11, TXNDC9, TXNL1, TXNL4A, TYMP, TYW3, UBAC2, UBC, UBE2B, UBE2D3, UBE2G1, UBE2K, UBE2L3, UBE2O, UBE2Q1, UBE2R2, UBE2T, UBE2V2, UBE3C, UBOX5, UBP1, UBQLN1, UBR4, UBXN4, UCKL1, UFD1, UHRF2, ULK3, UMPS, UNC119, UNK, UPF1, UPP1, UQCRC1, UQCRC2, UROS, USF2, USP22, USP32, USP35, USP36, USP37, USP39, USP42, USP46, USP47, USP48, USP53, USPL1, UTP4, VAC14, VAPB, VARS1, VAT1, VCAN, VCPKMT, VDAC2, VEZF1, VIM, VIRMA, VPS13A, VPS13D, VPS26A, VPS28, VPS37A, VPS54, VRK3, VTI1B, WAC, WARS1, WASHC4, WDR18, WDR19, WDR35, WDR59, WDR6, WDR76, WDR77, WDTC1, WFS1, WHAMM, WIPF2, WIPI2, WLS, WNT5A, WSB1, WWOX, WWP1, WWP2, XBP1, XIAP, XPA, XPO1, XRN1, XYLB, XYLT2, YARS1, YIPF5, YWHAB, YY1AP1, ZBED3, ZBTB21, ZBTB33, ZBTB38, ZBTB40, ZBTB7B, ZC3H11A, ZC3H12A, ZC3H14, ZC3HC1, ZDHHC16, ZDHHC3, ZDHHC7, ZDHHC9, ZFAT, ZFYVE16, ZFYVE19, ZGPAT, ZMYM1, ZMYM2, ZMYM3, ZMYM5, ZMYM6, ZMYND8, ZNF202, ZNF205, ZNF207, ZNF263, ZNF280D, ZNF292, ZNF346, ZNF384, ZNF385A, ZNF398, ZNF446, ZNF488, ZNF518B, ZNF580, ZNF655, ZNF706, ZNHIT1, ZWINT, ZXDC
